Paper: PMC12656990
Gene lists read by software from the paper's tables and supplementary files (Rummagene). Names were converted to human gene symbols, whatever the organism studied; row order is not kept.

Column: viruses-17-01454.nxml-Table_3-Gene_Name
Genes (23): PSMD1, PSMA3, PSMC6, PSMB7, PSMA6, PSMC2, PSMA5, PSMB8, PSMD3, PSMB9, PSMB2, PSMA2, PSMD2, PSMB1, PSMC1, PSMA7, PSMB6, PSMC5, PSMB4, PSMB3, PSMA1, PSMB5, PSMB10
